Paper: PMC2881155
Source: Rummagene, which extracts columns of genes from supplementary tables. Genes are given as human symbols even where the study used another organism, and not in the table's order.

Column: v1.xml-Table_2-Gene
Genes (7): ABCG2, CALM1, FSTL4, HPS1, ITGAE, MYH15, PRRC2A
